Paper: PMC12504421
Gene lists read by software from the paper's tables and supplementary files (Rummagene). Names were converted to human gene symbols, whatever the organism studied; row order is not kept.

Column: 41467_2025_62670_MOESM4_ESM.xlsx-alpha_1_marker-Supplementary_Data_2
Genes (973): MBD3, AIFM1, DDIT4, CDK14, ATP6V1C1, ATP8B1, DEDD2, PCSK1, CREB5, POLD4, RAP1B, SLC45A4, GMFB, MPRIP, HSPA1A, USPL1, IGBP1, ITGB1, ABCG1, ROBO2, DNAJB1, PAK3, PKP2, PSPC1, RPL30, PCSK1N, GALNT1, S100A6, EVA1A, MYADM, HIKESHI, SOX13, ARPC5, DNAJB6, FNBP4, PLEKHM2, KIF12, FEV, CDK19, ETV5, PRICKLE2, ABHD6, INTS1, ANKS3, CDC42, MT-ND3, RPL14, NR1D2, STRADA, GGT7, DOCK6, RPS13, PFKM, MYL12A, C8orf76, ENDOG, GLRX5, HLA-E, ZEB1, DSP, AHSA1, PTOV1, TIAM1, MYH9, PRUNE2, HAPSTR1, LTBP3, RPL13, STK33, SOCS1, HSPD1, CRTAC1, LMO7, QTRT1, UNC80, ASAH1, MXD4, PWWP3A, RUSC2, EEF1D, PDCD7, HS6ST1, SPTBN4, ZNF251, CAMK2G, PRELID3B, EPSTI1, SGMS2, BNIP3, CPD, TOX, RPL6, CNOT11, PLCL2, SORL1, FAM117A, IFNAR2, PDCD4, C2orf76, UBC, MGAT4A, ITGA1, OXR1, MPDZ, STARD10, INPP4A, DOCK4, DNAJC24, RPS4X, ADD3, NDRG1, EIF3E, DPM1, SLC6A6, CASP3, FTL, NELFB, KCNH2, FHL1, NCKIPSD, ARID5B, SLC8A1, PFKL, SLC7A14, FOSB, CLDN4, NPAS3, ABCC8, IFNGR1, DLG2, EGR4, LRMDA, PIK3R2, BIVM, SLC5A3, CTDSP2, CNTN1, FGFR1, SLC30A8, SYNDIG1, PTPRD, ATF7IP, ITGB8, RFX6, RAP2B, CSRP1, SAMTOR, PPM1E, ARHGEF3, EDARADD, PDK1, HDDC2, BCL9, MRPL18, TBPL1, JUP, CACNB2, CDON, ZNF605, CTXND1, TMEM91, AGFG2, CHORDC1, RPL22, RRAS2, UBAC2, MTX2, ZBTB1, MLLT3, AGT, PRKCA, RASGRF1, NHS, RYK, KLF3, RC3H1, PAK4, KLHDC1, ARFGEF3, PEAK1, ADGRG5, RPS28, ADGRV1, ADAMTSL2, UTY, ABCA7, SURF4, SRPK2, CBX4, REPS1, SLC16A9, HSP90B1, ST3GAL6, NEURL1, SUN1, PDE10A, HLA-B, GIPR, RACK1, H4C3, PAN2, MAP4, SLC9D1, ZMAT3, ROBO1, MGMT, BCAR1, RPL11, UBXN1, IRF2BP2, DGKD, GEMIN5, LNX2, FOXP4, NFATC3, EHF, MEGF9, WLS, FLVCR1, MAOB, ATF1, CALR, ISL1, PCDH17, ZNF385D, NPHP3, NCBP2, UBE4B, RPS27, UNC13A, RNF187, FCHSD2, MAEA, UBAP1, DEPP1, ORMDL2, SKIL, GRAMD2B, CDK6, GADD45B, HIPK1, STX6, APBB2, TRA2B, PRKAG2, TMEM236, GLUL, MAP7D2, ASAP1, KLHL29, TJP1, AKAP10, SYT7, AREL1, ASS1, ZMYM1, MAT2A, SLC35F3, RPSA, HDAC9, MESP1, POLR3E, CACNA1H, PRPF18, MAPRE2, B4GALT6, RNF185, ELOVL6, AGTPBP1, TNFRSF12A, PFDN5, ATP1B1, PARN, RPS27A, RPS9, ZNF358, TRPC4, ANKS1B, SLC4A10, LURAP1L, LYST, KLHL41, ARHGAP32, ZMAT1, TMEM51, FBXO25, TLCD5, LMAN1, D2HGDH, CNOT3, WARS2, RPL10, ZDHHC20, SLC75A1, SELENOW, TMEM132D, LNX1, KAT2B, KCNK16, RTN4RL1, COMMD4, TXNDC11, SCG2, SLC35A4, EDEM1, EZR, ADGRG1, POLR1A, METTL21A, SLC50A1, SCD, FBXL20, TENM3, RNF213, FIGN, LYPLA1, NMNAT3, SLC25A12, SMOC1, ZNF10, SNX1, CAMK2D, ANKUB1, MYO16, PLEKHG3, BRPF3, RPL29, L3MBTL1, ETV1, PEG10, OTULINL, EPN2, ZBTB44, GSE1, ATP2A3, EGLN2, RPL26, UFM1, PLCG2, CLCN7, ASCC1, SOX5, SIK2, MBIP, SHB, NECTIN1, SYPL1, PUM2, DGKH, TPI1, MACC1, ABHD5, USP2, IMPDH2, RPS3A, STMN3, STK32B, NCBP3, ABTB3, GOLGA8A, CALY, METRN, RPS14, PPFIBP1, CCSER1, GMCL1, TNRC6A, SYNGR4, MIS18BP1, TPM4, NIN, WIPI1, RPL18, ABLIM1, OGT, ADCY7, DSTN, ALAS1, CYP3A5, ANXA7, RPS24, ANKRD10, CNST, PSMG4, TM4SF4, BACE2, MCC, NME6, C1orf21, KCNH6, ADCY2, CHGB, CCDC85B, AP1M2, MBD2, RPS10, VARS1, FGD4, FAM222B, ARL13B, SHISAL2B, PPP2R5B, TCF4, ROCK2, ST14, PNPLA7, PALLD, INA, TBL1XR1, MICAL3, TMED9, IRF2, MCTP2, GPATCH4, IMMP2L, CDCP1, GRB10, IL17RA, SUSD4, GIT1, CLCN4, SAT2, LDLRAD3, TFEB, AP1S3, ACTG1, RHOA, SPTBN1, RPL3, MYDGF, FAM135A, H1-2, SEC24D, HNRNPA1, CDKN1A, SUSD1, RPL32, ID2, CAMKK1, TSPAN33, SLC39A7, HSPA1B, RPL5, SP3, CTSZ, PTTG1IP, AAK1, HIBCH, HMOX2, LRRC24, PER3, MARVELD2, CITED2, ACVR1C, SPIN1, COTL1, ARX, HSP90AA1, ANO10, PTRHD1, ZNF626, AOPEP, MKLN1, ANXA2, EGR3, PACS1, IER3, PRKCZ, VIM, TSPAN2, HDAC1, INHBA, OSBPL8, ZFAND2B, MLXIP, MRC1, TMEM260, CD47, NPNT, RPS4Y1, CLK1, NKX6-1, KIAA0040, CNIH4, TFDP2, PIAS2, HLF, MTRES1, PPM1B, ACP2, SPC25, STC2, PPL, PDE4D, TMPO, GNG5, ENO2, FXYD2, AKAP13, ETV6, SNIP1, NSUN6, PTPRM, TMTC2, TAB3, CTBS, CENPC, SLC25A36, SPAG16, SEPTIN6, NR3C2, TRIM9, ZDHHC14, MANF, ACER3, PLOD2, RPL34, PLCE1, CTNNB1, DYNLT3, KDELR2, SNX10, ALPK3, CPPED1, RAB11FIP1, SPATS2L, ECI2, PLEKHJ1, GPAT3, CDR2, RANBP2, SACS, HSF4, CDKAL1, PLCB4, MAPK3, MUC13, ZFAND2A, RPL19, ANKRD26, VMA21, FXR1, RUNX1T1, HLCS, TTC3, PELI2, BRD10, AGPAT5, WWC2, ABHD3, PLIN3, SLAIN1, EBPL, RGS7, FAM3B, SLC27A5, DPH7, PEMT, PTPN12, RTN1, SLC29A1, GUCY1B1, COX14, RPL12, CYTH2, NFIA, CDC42EP4, PARVA, DNAJC12, PDIA5, CA8, BMERB1, TMEM245, PAPPA2, YPEL2, CADM1, RHOB, LINGO2, PARD3, EPB41L1, TES, SERPINA1, MYT1L, PSIP1, G6PC2, DZIP1, CDK5RAP3, EEF1G, FEZ1, CENPX, ERO1B, DUSP4, ANXA11, SMARCA1, CYB5A, MYO5B, ACTR3, SGTA, TXLNG, CDK8, WASF1, CLIC1, HGD, ZBTB4, SLC16A12, BTBD9, CBR4, OCLN, KLHL28, CHRM3, TMEM132B, RPS25, TRIM26, YWHAH, RPLP1, BHLHE40, TENT4B, HILPDA, COG1, GALC, CLASRP, MRPL45, CHIC2, ATF3, NELFCD, RGS4, CCDC59, RSAD2, KLHL24, SERPINB1, TSPYL2, HSPH1, PSMD6, RPS23, SCFD2, RPL7A, YIF1A, TRIM66, HIF1A, BNIP3L, NEDD9, PTEN, ICA1, SMYD2, INPP4B, AKAP12, PRKCH, LPCAT3, PNPLA2, KCTD12, KIF26B, RPS6, FSD1L, AP1S2, KIAA1217, NACA, H2AC6, THRA, RPS3, TOB2, STAT4, NOP53, ANKMY2, KCNIP1, HBP1, SPTLC2, HSD17B12, SERP2, MBTD1, MIF, ESRRG, TBC1D32, PCMTD2, NCS1, RPS12, IRX1, AFG2A, PDE6D, CCNK, FUCA2, TAMM41, HSPA8, SIKE1, CACNG4, SLC4A8, FAP, CDK7, PLP2, ZBTB40, PRSS3, FUT8, SEMA5A, RPS18, BAIAP3, TMEM242, TMEM200A, ARRDC4, NAV2, ACTB, SLC25A24, TACC2, TGM2, JMY, PMM2, EDN3, RALY, RPL21, GTF2E2, NEGR1, UBE2O, ATAD2, SCARB2, FGF14, PPP4R4, OTUD5, ACSL1, ARMC9, CEBPD, CRTC1, BBLN, MT-ND1, VEGFB, PKIB, CRYBA2, TPGS2, PIBF1, PHGDH, COMMD6, KCNJ6, ATP6V1H, CAMSAP1, LMCD1, DUSP5, NRG1, CLDN7, MRPS9, ERN1, VAMP4, ZNF548, ZNF277, PHF10, FMN2, ZMYM5, GADD45A, RETREG1, PTPRS, WDR17, RPLP0, KLF11, NAPA, RHOQ, RGP1, RUVBL1, VWDE, RAP1GAP, ACVR2A, MCCC1, PPIB, COX10, RPL23A, ACSL3, CDH1, CYTH1, HACD1, HOPX, MARCKSL1, AQP3, SYT13, SCRN3, RNF157, FAM162A, EEIG2, MYL6, PRRG4, DECR1, NAPB, SNAP25, PRDM16, C4orf33, NPC1L1, RRM2B, GALNT2, LAMA5, IQSEC1, ELF3, GFOD1, DNAJA1, INO80D, TKT, BZW1, RHOT2, ANAPC7, INIP, GALNT7, BAIAP2, RPL8, SMIM12, SLC2A13, PGK1, PCNT, KLHL42, TBC1D9B, HMGCLL1, SLC22A15, PACRGL, CNTN5, GRM4, RELCH, SYBU, DALRD3, PDE8B, WDR7, NEK9, RBM47, FNBP1, ARID3A, RPS15A, SLC9C1, LRRFIP2, CCDC85C, DCAF16, RPL24, TRPM3, UBB, SEPTIN3, ESYT2, ATRNL1, PCP4, ASB3, SLC37A1, AGO4, PDGFA, CTSD, DPYSL2, CACYBP, POU6F2, VCL, JARID2, GRIA2, PDK4, KLF6, BACH2, CLDN3, PDLIM1, SCAP, CD68, MDM2, KIFC3, EPCAM, FKBP4, ABCC1, YPEL3, SUSD6, OLFM2, DDR1, DUSP1, FNDC3A, XBP1, SYNE2, CSRNP3, TLE1, PIK3R1, JAM3, IDH1, PLEKHA6, TCEAL9, TAGLN3, ITM2B, CTSB, RAB13, ANKRD36B, IGFBP7, MARCHF4, LMNA, MAGI1, SUPT3H, SNX29, NEDD4L, ACAD11, PAM, TMEM179, POLR1D, CEP164, TMEM62, EPAS1, MAPK4, NECTIN3, TP53INP1, F11R, HDAC3, TSC22D3, PPP4R1, NAV3, HSPA4, STBD1, TYW1B, RAPH1, CMTM8, RPL10A, RPL35A, RPL7, WEE1, ZSWIM6, MRI1, DIRAS3, OCIAD2, SLC4A7, EXOC1, NFE2L1, PWP1, SIPA1L2, PALM2AKAP2, VEGFA, ITSN1, DTNA, BCAM, ABCC5, STX12, FOXP2, ACTR6, CPNE3, ATP5PO, POLR2J, TMEM259, FGF12, CCDC86, RPL17, AFF1, MAML2, TRMT1L, MORC4, CNTLN, ABCC9, CREM, FAM222A, DCP2, WDR1, SLC38A2, HEXIM1, RPL39, ARHGEF5, SLC2A11, NECTIN2, CARNMT1, CCNL1, XKR4, LPP, HIRA, POMT1, MT-ATP6, SORBS2, SLC7A2, PDLIM5, NOP16, HSPE1, RAB12, EIF2B1, HSPB1, SMARCD2, S100A11, VPS37B, RUVBL2, ENOX1, LAMB1, BRI3, LYSMD2, CACNA2D1, ACTN4, TNFRSF21, TPT1, NDST1, MYO1B, MTA1

Column: 41467_2025_62670_MOESM5_ESM.xlsx-snRNA-Supplementary_Data_3
Genes (159): NCKAP1, PDE1A, CTHRC1, RGCC, RNGTT, ZMYM4, TSPO, CPB1, RPS13, SPINK1, LRRC32, ALB, RPL39, CPA2, RPL27, SPARCL1, CXCL1, PMP22, RPL30, PFN1, CHST15, TCP11L1, CEL, SEPTIN11, MEF2C, PSMB6, RPS25, PDZK1IP1, CCN1, CHSY3, EMP3, TBX3, RPS15, DUOXA2, CFB, GPRC5A, CELA3A, NRARP, PPP1R16B, ALDOB, NEK7, LGALS1, RPL18A, DNPH1, RNASE1, CDH11, ATP10A, CXCL8, TRIP6, HEYL, RPS3A, CASP10, EGFR, NOTCH2, ANO1, NDUFB11, NDUFA2, AEBP1, GASK1B, RASEF, AKR1C3, MLX, RPL10, SLC28A3, ARHGAP8, EVI5, F2RL3, GNG11, RPL26L1, CTRB1, TINAGL1, HLA-DPA1, ADGRL4, TMSB10, PNLIP, KRT19, RPS27, RPS5, NIPSNAP3B, RPL28, NPFFR2, GRHL2, CTSS, RPL26, PRSS1, PRRX1, LYZ, MMP2, CDH5, THY1, LCN2, NSF, FAM167B, NKX2-3, ITGB3, RAB27B, MDGA2, MFN1, SEMA3F, MAP3K20, S100A11, STOM, CELF1, CPEB4, SLC11A2, RPS4X, CDC42EP1, SPHK1, UQCC1, ID3, CEACAM6, PSENEN, SERPINA6, VCAM1, PRSS2, ROMO1, STMN1, CYBA, DEFB1, NAXE, HSPB8, NCOA1, BTBD7, UBE2D2, RPL29, TNKS, ADGRE3, RPL19, COPS9, FBXO11, RPS14, TCIM, FAU, RPL32, CLDN5, S100A10, LAMB3, ITGB6, TIE1, RPS18, DUSP23, PLAT, ERG, RPP25L, UGT2B15, TNFAIP2, MXRA5, VWF, ISLR, ACVRL1, AP2B1, PPWD1, RPS12, TCN1, KRT7, MYNN, BNIP5, RPL36A, ZNF565

Column: 41467_2025_62670_MOESM5_ESM.xlsx-scRNA-Supplementary_Data_3
Genes (29): SHMT1, MRPS11, MKRN2OS, HESX1, INCA1, SSB, RARS2, C2orf76, COX11, ATP5MGL, ISCA1, PDAP1, TMEM14B, GPHA2, FLYWCH2, PEX39, ACYP2, SLC39A5, APOE, GPC5, LRG1, NPFFR2, MTFR2, FAM241B, RAMP1, PLB1, ELP5, MEIG1, FAM177A1

Column: 41467_2025_62670_MOESM6_ESM.xlsx-Genes_with_directional_pattern-Unnamed_0
Genes (42): RPL3, RPL15, RPL24, FTL, RPL27A, GCG, SERF2, RPS8, RPS16, RPSA, RPL5, RPL28, ATP5F1E, RPL17, RPS26, RPS7, RPS9, RPL41, RPL23A, RACK1, RPS24, RPL22, RPLP1, RPS27A, RPL21, RPL35A, RPS19, RPS3, RPL18, RPL10A, RPS28, RPLP2, RPL6, RPL14, RPL37A, COX4I1, RPL34, MIF, RPL9, RPS6, RPL13, RPL7A

Column: 41467_2025_62670_MOESM6_ESM.xlsx-Genes_with_directional_pattern-Unnamed_1; 41467_2025_62670_MOESM6_ESM.xlsx-Genes_with_directional_pattern-Unnamed_2
Genes (41): RPS9, COX4I1, RPLP1, RACK1, GCG, RPL28, RPL7A, FTL, RPS8, RPL23A, RPL6, RPL37A, MIF, RPL41, RPL27A, RPL17, RPS19, RPL10A, RPS6, RPL14, RPS16, RPS7, RPS28, RPS26, RPS3, RPL5, RPL24, SERF2, RPL3, RPL13, RPL15, RPL18, RPL22, RPL35A, RPS24, RPL21, RPLP2, RPL9, RPS27A, RPL34, ATP5F1E

Column: 41467_2025_62670_MOESM6_ESM.xlsx-Genes_with_directional_pattern-Unnamed_3; 41467_2025_62670_MOESM6_ESM.xlsx-Genes_with_directional_pattern-Unnamed_8; 41467_2025_62670_MOESM6_ESM.xlsx-Genes_with_directional_pattern-Unnamed_25
Genes (11): ZNF331, SMOC1, NR4A1, PCSK2, TM4SF4, ALDH1A1, BTG2, PLCE1, NR4A2, SLC30A8, PAPPA2

Column: 41467_2025_62670_MOESM6_ESM.xlsx-Genes_with_directional_pattern-Unnamed_5
Genes (85): RPL9, RPL10A, PTPRN2, RPS19, ELL2, COX4I1, ITGB1, SLC30A8, RPLP1, CPE, MIF, BTG2, CNTN1, FOS, PCSK2, RPS27A, RPS26, RPS28, CRYBA2, TM4SF4, TMEM236, RPLP2, GRAMD4, RPL22, RPL6, RFX6, RPS3, LOXL4, RPL28, RACK1, RPS16, MAN1A1, ELAPOR1, SERF2, SMOC1, RPS9, SLC7A2, RPL37A, RPS8, ERO1B, PDE3B, RPL7A, ALDH1A1, RPL14, PAK3, RPS6, RPL23A, PLCE1, PAPSS2, KCNMB2, FAP, RPS24, ATP5F1E, ARFGEF3, RPL15, GCG, SLC38A4, PDK4, PLOD2, NR4A1, RPL34, GLS, RPL24, PFDN5, PAPPA2, RPL17, RPL3, RPL35A, MOB1B, RPL5, ZNF331, RPL18, RPL13, CAMK2G, RPS7, PALLD, RPL41, FTL, KCNJ6, RPL27A, PAM, CACNA1A, PDE10A, RPL21, GCH1

Column: 41467_2025_62670_MOESM6_ESM.xlsx-Genes_with_directional_pattern-Unnamed_6; 41467_2025_62670_MOESM6_ESM.xlsx-Genes_with_directional_pattern-Unnamed_7
Genes (10): SLC30A8, PCSK2, BTG2, TM4SF4, SMOC1, ZNF331, ALDH1A1, PAPPA2, PLCE1, NR4A1

Column: 41467_2025_62670_MOESM6_ESM.xlsx-Genes_with_directional_pattern-Unnamed_14; 41467_2025_62670_MOESM6_ESM.xlsx-Genes_with_directional_pattern-Unnamed_20
Genes (5): INS, SPP1, IAPP, SST, RBP4

Column: 41467_2025_62670_MOESM6_ESM.xlsx-Genes_with_directional_pattern-Unnamed_18
Genes (63): ATP5F1E, RPS20, RPL22, RPL24, TTR, RPL38, RNASEK, RACK1, PPP1R1A, RPLP2, RPLP1, RPS27A, UQCRB, SST, RPS3, RPL23, RPL15, RPL9, RPL13, RPS17, RPS6, RPSA, RPS16, RPL35A, GABARAP, GAPDH, RPS28, RPL28, RPL7A, RPS9, RPS26, TOMM7, MYL6, RPL17, FTH1, RPL21, RPS19, PPDPF, RPL34, MIF, RPL23A, RPL41, EEF1A1, GCG, RPL5, RPL27A, RPS8, FTL, COX7C, PRDX5, RPL13A, RPL3, RPL37A, RPS24, RPL18, RPS29, RPS11, SERF2, RPL10A, RPL14, RPS7, RPL6, COX4I1

Column: 41467_2025_62670_MOESM6_ESM.xlsx-Genes_with_directional_pattern-Unnamed_19
Genes (24): LSAMP, NRG1, MYT1L, MTUS2, NALF1, CCSER1, CACNA1A, PDE4D, PRUNE2, KCNB2, DPP6, ZNF385D, MAGI2, KCNMA1, DGKB, AGBL4, ABCC8, CASR, CNTN5, DLG2, ERO1B, HDAC9, TRPM3, GLIS3

Column: 41467_2025_62670_MOESM6_ESM.xlsx-Genes_with_directional_pattern-Unnamed_21
Genes (86): LOXL4, FAP, RPSA, RPL28, RPL34, ELL2, RPL5, SLC38A4, FTL, CPE, CAMK2G, KCNMB2, ZNF331, RPL15, PAPPA2, RPS24, PDK4, RPL23A, RPS3, RPL27A, PFDN5, TMEM236, RPL17, RPL3, RPL41, PLCE1, NR4A1, COX4I1, GCH1, GLS, CACNA1A, SLC30A8, CRYBA2, SERF2, TM4SF4, PALLD, RPL18, ELAPOR1, PTPRN2, RPS28, RPS16, RPS8, RPL9, MIF, RPL21, GRAMD4, RPL35A, ALDH1A1, PCSK2, FOS, RPL10A, BTG2, RFX6, GCG, ITGB1, RPLP2, SMOC1, PDE3B, PAK3, PAPSS2, PLOD2, ATP5F1E, RPS6, RPS27A, MAN1A1, PDE10A, RPL37A, ARFGEF3, KCNJ6, ERO1B, RACK1, RPL6, RPL14, MOB1B, RPL13, RPL22, RPL7A, RPS7, CNTN1, RPS9, RPL24, RPLP1, PAM, SLC7A2, RPS26, RPS19

Column: 41467_2025_62670_MOESM6_ESM.xlsx-Genes_with_directional_pattern-Unnamed_22
Genes (7): FTH1, RBP4, INS, IAPP, SPP1, SST, GAPDH

Column: 41467_2025_62670_MOESM6_ESM.xlsx-Genes_with_directional_pattern-Unnamed_23
Genes (88): PAPPA2, PDK4, RPL18, KCNJ6, MIF, ARFGEF3, BTG2, RPL3, GRAMD4, PAPSS2, SLC30A8, RPS3, CAMK2G, PAM, ALDH1A1, PLCE1, RPL37A, RPS7, RPS27A, RPL23A, RPL17, FTL, RPL5, NR4A1, GLRX5, MOB1B, ATP5F1E, RPS28, LOXL4, RPL35A, RPL15, RPLP1, GCH1, RPL7A, SERF2, CNTN1, FOS, RPL9, NR4A2, RPL10A, PAK3, CACNA1A, RPS26, PDE10A, GCG, PLOD2, RPS9, MAN1A1, ITGB1, RPL21, CRYBA2, GLS, RPS19, RFX6, RPL22, RPS16, ERO1B, TMEM236, RPL14, PTPRN2, FAP, RPL27A, ELAPOR1, RPS24, SMOC1, CPE, ELL2, RPS6KA3, PFDN5, RPS8, TM4SF4, RPLP2, COX4I1, KCNMB2, RPL24, SLC38A4, PCSK2, PALLD, RPL28, RPL34, RPL41, RPL13, RACK1, RPL6, SLC7A2, RPS6, PDE3B, ZNF331

Column: 41467_2025_62670_MOESM6_ESM.xlsx-Genes_with_directional_pattern-Unnamed_24
Genes (84): SYT16, SEMA6D, MYT1L, SNTG2, KCTD8, G6PC2, SNTG1, DMD, IAPP, HS6ST3, DACH2, DCC, TSHZ2, DLG2, PLXDC2, ELMO1, LRRTM3, CNTN5, VAT1L, STK32B, PTPRT, DSCAM, SPATS2L, KCNIP1, GLIS3, SCD5, ABCC8, NRG1, ATP2A3, LDLRAD4, PDE10A, WSCD2, SYNDIG1, POU6F2, PPM1E, AUTS2, TENM2, KCNJ3, PPP2R2B, SNED1, ABTB3, TMEM108, SPOCK3, CACNA1C, PRKCA, IQSEC1, CDH22, CCSER1, CIROZ, NEXMIF, KIAA1217, CSGALNACT1, GPM6A, HADH, KIRREL3, ZNF385D, FSTL5, SYNE2, DOCK10, PTPRN2, GNAS, MAMLD1, FAP, HDAC9, GRIN2A, CTNNA3, PRKD1, PLPPR1, MYO10, CTNNA2, RYR2, UNC5D, TBC1D22A, TMEM132D, KIAA1549L, CASR, NHS, GLS, SIPA1L3, GPC6, TRPM3, RBFOX3, NRG3, LRFN2
